Paper: PMC3457901
Gene lists read by software from the paper's tables and supplementary files (Rummagene). Names were converted to human gene symbols, whatever the organism studied; row order is not kept.

Column: 1471-2148-12-63.nxml--State_Province
Caption: habitats [13]. The Daphnia sampled in this study span a large geographic distance (Table **5**)  Daphnia geographic origins and reproductive modeORILONMNMIINQCMEOH
Genes (5): MITF SPARC QPCT MMP12 CD44
